Paper: PMC5496433
Gene lists read by software from the paper's tables and supplementary files (Rummagene). Names were converted to human gene symbols, whatever the organism studied; row order is not kept.

Column: 12863_2017_524_MOESM1_ESM.xlsx-Sheet4_-Annotated_gene_in_CNVRs-Unnamed_7
Caption: The CNVs overlapping among samples were summarized across all individuals into **1**  Sheet 1. List of CNVRs detected in this study; Sheet 2: comparison of the CNVR detected in this study with published ones; Sheet 3: annotation of CNVRs common among this and published studies; Sheet 4: annotated gene in CNVRs; sheet 5: Significant Go Term_Panther; sheet 6: QTLRs mapped within CNVRs (XLSX 501 kb)
Genes (977): RAP1GAP, LDLRAD1, AQP10, ZNF142, SLIT2, VIL1, ARMH3, PREX1, SMTNL2, DCLK3, NCOR2, RAB7A, HEXA, FXYD2, MYO10, GABRB2, CTBP1, NUDCD2, TPD52, UHMK1, PGBD5, FBXO3, CC2D2A, TOP2A, NDUFS1, RPS2, PKNOX2, ZBTB10, PLAU, TMEM132B, ASTN2, TRIM41, PRSS2, PTH1R, TMEM35A, SFPQ, CD300A, GRK5, ARMC2, USP36, PDP2, TRMT2B, ZFYVE1, TEKT1, PIGN, ZDHHC18, NUDC, CSF1R, GOLM2, ADIRF, KRT15, QRFPR, CCDC92, RAPGEFL1, ARPC2, RAP1GDS1, MTHFD2, MFSD12, NELFB, USP3, IFITM10, SHLD2, OAZ1, CASTOR2, VWA8, ATP2B4, TAP2, INPP4B, FASTK, CLDN25, SLC41A1, DPP6, PHACTR1, HKDC1, TP63, FIBIN, VKORC1L1, DOK5, TRIL, GIGYF2, RAB27A, LGALS1, CSMD3, STEAP3, MAGI1, NOL10, SCML2, LMBRD1, SLC11A1, RFFL, RASD1, GTF2A2, GCGR, GRIN2A, ACSF2, SLC35H1, NUBP1, CEP131, GRM7, VCL, SLC4A2, MED12, FNDC5, RPTOR, TTC7B, ELMO2, DCUN1D3, DNAH1, CAMSAP2, LTB4R, PPP1R1C, NPY1R, ANKRD10, DAZL, SORL1, ANKS1B, SCN4A, SOCS1, TET3, RPS6KC1, SFT2D1, TIMP4, SH3GL1, UBE2D3, EML4, ZP2, PHKA1, AQP9, WFIKKN2, FAM81A, AFF4, ITFG1, GIPC3, ST3GAL1, WNK2, ABCC2, EPN2, CRYBA1, DOCK3, ARHGEF10, SEMA3C, ANXA5, ASAP1, CENPI, PTTG1IP, PRKCQ, FNDC7, SLCO3A1, WIPI2, SYT8, PODN, FBH1, NUP85, UPK3A, STRN3, YIPF1, SLC35F1, RFTN1, MYLIP, CPXM2, MYO3B, ARAP2, RNF19B, ITGA8, CACNA1G, UBE4A, ST6GALNAC5, NFE2L1, ALYREF, DNER, CCDC174, ARHGEF9, GSC, ADD2, MYCBP2, MTO1, STXBP3, LSP1, SUMO2, DMC1, NSL1, WASF1, FARP1, NPAS2, FAP, DNAH3, NFASC, PER3, TMEM177, TXNDC17, PIANP, CTNNA3, HMG20B, NABP1, THSD4, PMEPA1, SAP30L, AGBL4, TRPS1, IL18RAP, HSPH1, NIFK, SDK1, ATPAF2, KDR, ARHGDIA, TRDMT1, UQCRC2, CSMD1, PYCR2, PTPN14, CLSTN2, RAMP3, ARHGAP42, TBXA2R, MED13L, WDR72, KLHDC4, AFMID, RGS7, ANO5, FBXL5, CDH22, PKIG, PPL, SORCS2, UBE2E2, AHI1, TP73, PDGFA, SMAD3, TMEM132C, NTNG1, CDC42BPB, CYTH3, FHOD3, MRPL23, SYT2, USP49, EXOSC9, ABHD17A, PHLDB1, AMH, MCAM, FAT3, DSCAML1, POPDC2, EXOC3L1, MSC, ANO3, FLNB, SLC9A3, CD59, JARID2, ACSM3, TEKT5, MMP16, DOCK11, EEIG2, TMEFF2, STAT4, KLHL15, TENM2, TOX, ATP2C1, KIF18A, RNPEP, COQ8A, DRC3, COPS7A, PCCB, USP2, MXD4, GATA6, HIPK2, CSTPP1, CHST8, MYL3, NEK9, PCDHA12, HENMT1, ENGASE, SF3B4, PTPRK, BLTP3A, TAPBP, NUS1, MRTO4, MPZL2, ADCY1, COL4A2, CDC42BPA, RPL23, MTMR9, DLEU7, ALDH1A2, SFN, LYPD6B, DMD, ZMPSTE24, DIO1, TAFA4, LOXL2, RALGPS2, ULK2, FASN, CD1C, MKNK2, CSRP1, TMEM59, NLRX1, PTPN3, SCAMP4, SERPINA12, SYNGR2, SFMBT2, CKB, FA2H, ZC3H11A, THY1, AP3M1, TIFA, COX17, TEAD1, RTKN2, WNT9B, CEP290, GIMD1, PGS1, MOB1A, RNH1, PCSK2, CHAD, FZD3, PCK1, OLFML2B, LMOD1, OCA2, CSNK2A2, ARHGEF11, ACER3, KRT19, MPHOSPH6, AP3D1, MPP1, MCU, E2F3, WNT5B, PRPF38B, ADK, KRTAP10-4, FXYD6, RPL31, SNCG, DENND2A, ATP8B3, TBXT, CTSD, TMC6, BAIAP2, IMP4, FTO, XYLT2, CD40, DACH1, FBLN1, CDH4, TMEM178B, YWHAE, CSNK1G2, TRIM29, SACK1B, UNC45B, ZNF804B, ESYT2, ACSL1, RPRD1B, RELCH, MLF2, NAE1, RABGEF1, NCAPG2, RADIL, GPN2, PPFIA1, SLX4, ULK1, MSI2, PWWP2A, EFNA2, POSTN, MAT2B, ARID1B, HUNK, SEZ6, RACK1, TAP1, IFT25, METTL15, TBL3, TPRKB, DNAJC1, PAXIP1, SLC6A11, RARA, GUCY1A2, SLC7A5, ARHGAP17, AAMP, GSK3B, COL12A1, SEMA5A, TUBGCP2, SLC5A10, SORCS1, SNX10, CHRNA7, DSE, CDH11, CHMP6, ADAM22, RBP3, AKAP9, INTS1, TOB1, BARD1, TSPAN12, TCEANC2, YWHAZ, PTPRJ, HECTD4, DNAH7, WIPF2, TMEM132E, OAF, CORO2B, C4A, NHSL1, TENM1, PRDX4, SSX2IP, DTNBP1, NTM, TXNDC11, HSD17B7, BDNF, EED, SH3GL3, BNIP2, NR0B2, TNNI2, TTC28, RAB37, CADPS2, MYH7, SIX2, CHN1, CCNG1, ATP8A2, NHERF4, PTPRG, WSCD1, LMF2, WNT3A, CYRIA, SLC4A5, MYO1E, ZMAT5, NSUN5, LASP1, ADAMTSL3, THADA, ROM1, TTI1, SLIT3, VPS8, KITLG, LTBP1, KIF23, LRRC59, MOCOS, STAT1, SAXO6, CA12, SPAG9, FBXW7, TMEM167B, OLFM4, ATP8B2, RBM6, DRG2, CDH6, GPATCH3, OBSCN, ARHGEF7, COPG2, SERINC1, FGFRL1, SPAG1, ZZEF1, THRA, MGAT3, RBM26, UCHL3, ATP13A4, MYRF, TMBIM1, TPM4, CXCL12, VAV3, MYO1D, SLC17A5, GRID1, KDM1A, USP7, ACSBG1, NDFIP2, ADORA1, TRPC4, MYH13, CA7, SNX1, MPZL3, PDE3A, MAFG, IL4I1, MEGF11, PDCD7, FEZ1, CRYM, FKBP3, UTRN, KIF5C, XYLT1, EBF2, RLIM, GPC5, PXK, BBOX1, ADAMTS17, NTN3, SIK2, RUNDC3B, DIAPH3, ANGPT1, KMT2A, DPF3, PDE6D, CYP7B1, COL4A1, SLC47A2, CTTN, SDC3, KCNK10, DOCK1, CLEC16A, DEXI, RSL24D1, DNM1, ITSN1, MRPL10, JMJD4, TIMP2, NCOA5, SHISA6, ANO2, TMTC2, SEPTIN7, REXO1, CBFA2T2, SPECC1L, SMARCD2, SOCS3, TK1, PRPSAP2, KIAA0408, MRTFA, MOB3A, SMYD2, SMIM18, FANCL, SIRT7, DSCAM, AKR1D1, ZNF384, CNTN4, CANT1, EEF1A1, TWIST2, PPP4R4, ALS2CL, EMP2, ADIPOR2, FNDC10, TIMM17A, PIGA, CASC3, TRIP13, SCUBE1, ERLIN1, HCN3, NHERF1, KHDRBS3, CABP7, PCYT2, CWC25, ASXL2, TTPA, MLF1, BCR, CNOT9, TANK, SUPT3H, RAD51B, NME1, SSU72, SF3A3, FAM174C, SUMO3, RMI2, MAP3K14, KLHL29, HPCA, NMBR, TYW5, SERPINA10, TBCK, STK24, KMT2E, UTP11, DCBLD1, RAD54B, COL26A1, PKP1, C1QTNF5, PTMA, FNIP1, HMGXB3, RLF, DPH3, NETO1, GPC6, PLCD4, ANPEP, ST8SIA2, CHST15, CHCHD1, NECTIN1, EZH2, FHIT, ONECUT3, AACS, TBC1D4, SYNM, ATRNL1, OSBPL3, LGR4, GDPD4, EME1, EIF4E, GRIN2C, CLSTN1, FRS2, AP5Z1, PTPN5, RASA2, PTPRT, FHL3, MCRIP1, SLC66A1, PLEKHM2, TJP1, HK1, IL22, ADD3, SBNO2, KLHL3, RAD54L2, UBE2G2, LZTR1, CTDSP1, TRAP1, VPS45, TRPC3, PDIA6, GIPC2, SLC5A9, ADGRA3, ANKRD16, ANKS4B, COPS7B, MAP2K5, ELMO3, NRXN3, CSNK1G1, P4HB, RAB3A, HELLS, TGM2, LYRM1, PCNX2, PSMA6, TBC1D5, MCF2L, TOP1, TFEC, C2, NARF, MYO1B, TFAP2A, FGD3, TMUB1, ERC2, GPC3, CILK1, PAK1, SMCO3, STAU2, DKC1, DIS3L2, CLK2, WRAP73, CBL, SPOCK1, CIRBP, ADGRL3, NF2, DDR2, MTMR11, FOXG1, KIFC1, ZNF622, ATAD2B, HLA-DMA, DAPK2, NPDC1, GRPR, KIF3C, CCNA2, TSN, CERS3, FANCF, MLNR, SLC38A6, OSBPL7, GLS, SNRPC, MTMR3, GRIK4, PPP1R3A, ABCB1, NOAZFP, PRKAG2, BUD23, TMEM41B, HAND1, WWC1, SPATS2L, PLCL2, PGK1, FOXK2, SERPINA4, TVP23A, THEMIS, GLIS1, SVIP, RAI2, GTF2E2, CACNA1B, ARPC1B, PPP6R2, UAP1, SAT1, HMGCLL1, SLC16A1, CCDC61, TTBK1, GDI2, VEGFD, U2SURP, ZNF512, UBE2L3, PDLIM1, MYO18A, IPO7, ZC3HAV1, ASB1, SHISA4, CLCN1, RAD51D, NDC1, MAPRE1, CALB1, ZNF536, GID4, DOT1L, RGS3, COL19A1, ASMT, SCAMP3, NCAM2, TSKU, ZCCHC24, AKAP17A, GNAL, FBXO47, SLC38A12, SPSB4, CTPS2, FGGY, CLASP1, FDXR, ARHGAP29, TCF3, DIAPH1, CASP2, CCNJ, CRCP, PIEZO2, HIVEP1, CPNE4, CYTH1, CCDC91, FMNL1, LINS1, RPS6KA2, AIMP1, PHF12, POU2F3, RNF150, PNKD, CBLN2, AP2B1, ADGRL2, EXO1, TEAD4, BEND5, MADD, SOX5, LRRC8B, IGF2R, GPATCH2, DAG1, CAVIN2, MARCHF11, NUFIP2, FOLR1, CNTNAP5, PPM1M, TRIM42, JPT1, KBTBD11, SLC5A12, ATP6V1C2, STAM2, EMC1, TNNT3, NRXN1, DUS1L, USP28, LHFPL3, WDR82, KDF1, BST1, MKLN1, PIPOX, HS6ST2, UBR1, TTYH3, RBFOX3, MYO7A, MLLT6, LRRC42, GAS2, SLC12A7, SLC38A10, ACOT9, GRIA3, ALG10, NECAB3, PLEKHO1, LRRC8C, SPATA6, BBS7, ADORA2B, HMMR, WBP11, PRKCE, INPP5B, ANO6, SLC16A2, DYNC2H1, LDAF1, SLC17A6, E2F4, PIK3R4, MRPL27, USP37, EDNRA, STK11, DNAH10, MMP27, GPATCH8, TAF15, BIN1, LRP5, OXNAD1, VPS53, WDR3, PPP1R27, CNTN5, GRHL2, BTBD2, ARMC8, RAB11A, NUP98, PRDM16, LIN7B, LRRTM4, TRNAU1AP, IL26, GJA1, REPS2, ACP2, SLC13A5, CARMIL1, SERPINA1, GAS7, CENPA, CTNND2, XDH, TACR2, TBC1D24, TYRO3, DYNC1LI2, PLAG1, LUC7L3, RYR2, GABBR2, SFSWAP, JAK1, ENTPD4, MEIS1, REV3L, CREB5, CA8, SPATA46, MED9, ZNF692, GPT2, TMCO4, IFNG, CMIP, GUCY2C, SPATA17, RBM25, LIG3, HS3ST5, MYO1C, ALDH3A2, VPS35L, FMN2, FBXO39, CIITA, AP4S1, DPP10, SRCIN1, BRD2, WDR59, YTHDF3, WRN, NALCN, HGS, PSD2, LMO2, KCNMA1, RAB8A
